Source: Rummagene, which extracts columns of genes from supplementary tables. Genes are given as human symbols even where the study used another organism, and not in the table's order.

Genes (1824): A4GALT, AACS, AADAT, AAMP, AARS1, ABAT, ABCA1, ABCA2, ABCA7, ABCC10, ABHD16B, ABHD8, ABL1, ABRAXAS2, ACACA, ACAD10, ACADVL, ACAP1, ACBD4, ACO1, ACOT7, ACOXL, ACSS3, ACTB, ACTG2, ACVR1B, ADAM15, ADAM22, ADAM9, ADAMTS9, ADAT1, ADAT3, ADCY6, ADCY9, ADH5, ADNP, ADRM1, ADSS1, AFG3L2, AFTPH, AGAP5, AGO4, AHCYL1, AHDC1, AHNAK, AIFM3, AIG1, AIRIM, AJM1, AJUBA, AK4, AKAP11, AKAP12, AKAP5, AKAP7, AKAP8, AKAP8L, AKAP9, AKIP1, AKT1, AKT3, ALDH16A1, ALG2, ALKBH5, ALMS1, ANAPC15, ANK2, ANKFY1, ANKRD26, ANKRD28, ANKRD36, ANKRD36B, ANKRD39, ANKRD46, ANKRD6, ANKRD9, ANKS6, ANO8, ANP32A, ANXA2, AOPEP, AP1G1, AP1S1, AP1S3, AP2S1, AP3D1, AP5M1, APBA2, APCDD1, APLP1, APLP2, ARAP1, ARF1, ARF3, ARFRP1, ARHGAP22, ARHGAP35, ARHGAP39, ARHGAP42, ARHGEF10, ARHGEF4, ARHGEF40, ARID1A, ARID3B, ARL3, ARL4C, ARMC1, ARMC7, ARPC2, ARPC5L, ARSB, ASAP3, ASB1, ASB6, ASGR1, ASPSCR1, ASS1, ASXL1, ATAD1, ATAD2B, ATF7IP, ATP1A2, ATP2B1, ATP5F1D, ATP5MC1, ATP5PD, ATP6V0B, ATP6V0D1, ATP6V1B2, ATP6V1F, ATP8B2, ATRIP, ATXN1L, ATXN2L, ATXN7, ATXN7L3, AUNIP, AURKB, AXIN2, B3GALT1, B3GNT7, B4GALNT3, B4GALT2, B4GALT4, BABAM1, BAD, BAG3, BAG5, BARHL1, BBC3, BBS12, BBS5, BCAR3, BCAS4, BCDIN3D, BCL2L11, BCL2L2, BCL2L2-PABPN1, BCL7C, BCL9L, BCR, BIK, BIN1, BLCAP, BLOC1S1, BLVRB, BMF, BMP7, BNIP3L, BOC, BPHL, BRAP, BRAT1, BRD4, BRMS1, BSCL2, BSDC1, BTAF1, BTBD2, BTG1, BTG2, BUB1B, C13orf42, C14orf93, C18orf32, C19orf47, C19orf53, C1QTNF4, C1QTNF6, C1orf216, C1orf226, C1orf35, C20orf96, C22orf23, C2orf81, C3, C3orf18, C3orf52, C6orf132, C8orf82, CA4, CABLES2, CACNA1H, CACNA2D2, CACNB3, CACNG7, CADPS, CALU, CAMK2N2, CAMKK2, CAMSAP3, CAND1, CANX, CARD8, CARHSP1, CBX3, CBX5, CC2D1A, CC2D2A, CCDC106, CCDC112, CCDC127, CCDC136, CCDC14, CCDC148, CCDC167, CCDC177, CCDC24, CCDC25, CCDC28A, CCDC28B, CCDC34, CCDC51, CCDC59, CCDC71, CCDC74B, CCDC77, CCDC85C, CCM2L, CCND2, CCNG2, CCNI, CCNJL, CCNL1, CCT7, CCZ1, CD200, CD2BP2, CD52, CD63, CD9, CDC16, CDC34, CDC7, CDCA8, CDH24, CDH3, CDK14, CDK2, CDK2AP1, CDK5RAP3, CDKAL1, CDKN1C, CDR2L, CEBPZ, CECR2, CELF1, CELSR1, CEMIP2, CENPK, CENPV, CEP112, CEP135, CEP170B, CEP70, CEP85, CERCAM, CFAP300, CFDP1, CGNL1, CGRRF1, CHAF1A, CHD1, CHD3, CHD4, CHD6, CHD7, CHD8, CHLSN, CHMP1B, CHST12, CHST6, CIC, CILK1, CIRBP, CITED2, CKB, CKS1B, CKS2, CLASP1, CLCN2, CLCN6, CLDN10, CLDN12, CLDN6, CLIC4, CLINT1, CLK3, CLK4, CLN8, CLP1, CLPSL2, CLSPN, CLUH, CMTM5, CMTR1, CNIH2, CNNM3, CNNM4, CNOT10, CNTFR, CNTN2, CNTNAP1, COA4, COA8, COBL, COG4, COL16A1, COL18A1, COL1A1, COL2A1, COL5A1, COMMD4, COMMD9, COMTD1, COPA, COPZ1, COX19, COX6C, COX8A, CPD, CPT2, CRABP2, CRACD, CRAT, CRB2, CREB3, CRKL, CRY2, CSAD, CSKMT, CSNK1E, CSTF2T, CSTF3, CSTPP1, CTBP2, CTBS, CTCF, CTDSP1, CTNNA1, CTNNBL1, CTNND1, CUEDC1, CUEDC2, CWC22, CXCL12, CXXC5, CYB561D2, CYB5A, CYB5D1, CYB5R3, CYBA, CYCS, CYP27C1, CYTH2, CZIB, D2HGDH, DAB2IP, DAZAP1, DBN1, DBX1, DCAF8, DCLK1, DCTN1, DCTN2, DCTN3, DCTN4, DCTPP1, DCXR, DDA1, DDIT3, DDT, DDTL, DDX19A, DDX19B, DDX23, DEAF1, DEDD2, DELE1, DENND2B, DENND6A, DERL3, DFFA, DGKH, DGUOK, DHRS3, DIAPH3, DLG4, DMBX1, DMKN, DMXL1, DNAAF2, DNAAF3, DNAJC5, DNAJC6, DNM1L, DNMT3A, DNTTIP2, DOCK4, DOLK, DPCD, DPH1, DPH2, DPM1, DPM2, DPM3, DPPA4, DPYSL4, DPYSL5, DRC10, DRD4, DRG1, DSE, DTYMK, DUS1L, DUSP11, DUSP14, DUSP4, DUSP6, DVL2, DYDC2, DYM, E2F2, E2F3, E2F4, ECE2, ECI2, ECPAS, EDF1, EEF1D, EEF1G, EEIG1, EFNA2, EFS, EGLN1, EIF3I, EIF4B, EIF4E, EIF4G1, EIF5A, ELAC2, ELAVL2, ELF2, ELK4, ELMOD3, EML2, EMP3, ENDOV, ENHO, ENSA, EP300, EPB41L1, EPHA2, EPHB3, EPHB4, EPN1, EPS8L2, ERBB2, ERBB3, ERCC3, ERF, ERG28, ERGIC2, ERH, ERI3, ESCO2, ESPL1, ESRRA, ETF1, ETFA, ETFB, ETNK2, ETV1, EXOC1, EXOC5, EXOC7, EXOC8, EXOSC2, EXOSC6, EXT1, EZH1, F10, FABP6, FADS1, FADS2, FADS3, FAHD2B, FAIM, FAM114A1, FAM124A, FAM131A, FAM168A, FAM174B, FAM174C, FAM185A, FAM193B, FAM228B, FAM50B, FAM53B, FANCE, FAR2, FARP2, FASN, FASTKD1, FAT1, FBLIM1, FBLN1, FBN2, FBP1, FBRS, FBXL15, FBXL18, FBXL19, FBXL5, FBXO10, FBXO17, FBXO27, FBXO28, FBXO41, FBXO9, FBXW5, FCSK, FEN1, FES, FEZF1, FGD4, FGF8, FGFBP3, FGFR2, FGFR3, FGFR4, FHL3, FHOD1, FIGN, FIGNL2, FIZ1, FKBP11, FKBP1B, FKBP2, FKBP4, FKRP, FLAD1, FLII, FLNC, FLT4, FMO4, FNDC8, FOXB1, FOXH1, FOXJ1, FOXK1, FOXO1, FOXO3, FSAF1, FSCN1, FSD1, FUBP3, FURIN, FUT1, FZD2, FZD5, FZD7, GAB2, GAL3ST1, GALNT12, GAN, GAPDH, GARIN1B, GAS6, GATAD2A, GBA2, GCAT, GCFC2, GCLM, GDF11, GDPD5, GFUS, GINM1, GINS2, GINS3, GLDC, GLE1, GLI1, GLI3, GLYCTK, GMEB1, GMEB2, GMFB, GNA12, GNAL, GNG5, GNPAT, GNPDA1, GNPTG, GOLGA1, GOLPH3L, GOSR1, GPATCH2L, GPC6, GPR137, GPR153, GPRIN1, GPS1, GPS2, GPX4, GRAMD1B, GRAMD4, GREB1L, GRHL1, GRIP1, GRK6, GRSF1, GRWD1, GSC, GSDME, GSE1, GSK3A, GSTA4, GSTO1, GSTO2, GTF2A1, GTPBP3, GTPBP8, GUCA1A, GULP1, H1-0, H3-3A, HAUS4, HAX1, HCFC1R1, HDAC1, HDDC3, HDGF, HDHD2, HEATR6, HEMK1, HERC1, HERC2, HES1, HES3, HEXIM2, HIPK3, HIVEP1, HIVEP2, HK1, HLCS, HMGN2, HMOX1, HNRNPA1, HNRNPA1L2, HNRNPA2B1, HNRNPC, HNRNPF, HNRNPH1, HOMEZ, HPS1, HRH3, HROB, HSPA2, HSPA9, HTATIP2, IBTK, ICMT, ID2, ID3, IDH2, IER2, IER3IP1, IER5, IER5L, IFFO1, IFI30, IFI6, IFIT5, IFNLR1, IFRD1, IFT43, IFT70A, IFTAP, IGDCC3, IGDCC4, IGF2BP1, IGFBP2, IGLON5, IGSF21, IGSF8, IL17RA, IL17RD, IL32, IMP3, IMP4, INF2, ING4, ING5, INPP5F, INPPL1, IPO13, IPO5, IPO9, IQCC, IQCE, IQGAP2, IRF2, IRF7, IRS1, IRX1, IRX2, ISG20L2, ISYNA1, ITFG2, ITGA2, ITGA4, ITGA5, ITGA7, ITSN2, IZUMO2, JAK1, JMJD4, JMY, JUND, KARS1, KATNAL2, KBTBD4, KCNG1, KCNK1, KCTD1, KCTD11, KCTD15, KCTD2, KCTD6, KDELR1, KDM3B, KDM4C, KDM5A, KHDC1, KIAA0930, KIAA1671, KIAA2013, KIF18A, KIF1A, KIF1B, KIF20B, KIF26A, KIF2C, KIF3B, KIFC2, KIRREL1, KIRREL2, KLC1, KLF12, KLF16, KLHDC10, KLHDC8B, KLHL20, KLHL5, KMT2D, KMT2E, KPNA4, KPNA6, KPNB1, KRTCAP2, L3MBTL2, LAMA5, LAMB2, LAMTOR1, LANCL2, LARP1, LARP1B, LCK, LDLR, LDLRAD3, LEMD2, LETM1, LFNG, LGI1, LGR4, LHX5, LIAS, LIG3, LIM2, LIME1, LIMK2, LIN7A, LIN7B, LIN7C, LIN9, LINGO1, LIPG, LLGL1, LMAN2L, LMBR1L, LMNB1, LMO1, LMTK3, LMX1A, LOC728743, LRFN3, LRFN4, LRP2, LRP8, LRR1, LRRC14, LRRC17, LRRC20, LRRC27, LRRC45, LRRC8A, LRRC8B, LRTOMT, LSM4, LSM6, LTBP1, LTBP4, LY6E, LYNX1, LYSMD1, LZTR1, LZTS2, MAGOH, MAML1, MAML3, MAN2A2, MAN2C1, MAP10, MAP1B, MAP1LC3C, MAP2, MAP3K12, MAP3K2, MAP6, MAPK1, MAPK4, MAPK8IP1, MAPKAPK3, MAPRE3, MARCHF10, MARCKS, MARCKSL1, MARK2, MARK3, MARVELD3, MASTL, MBP, MCF2L2, MCL1, MCM5, MCOLN1, MCRS1, MDFI, MDH1, ME2, ME3, MEAK7, MED12L, MED18, MED19, MED30, MEGF8, MELK, MEPCE, METAP1, METTL15, METTL16, METTL17, METTL22, METTL25, METTL25B, METTL3, MFN2, MGA, MGAT1, MGAT2, MGAT3, MGAT4B, MICAL2, MICAL3, MIDN, MIEN1, MIF, MIIP, MKNK1, MKNK2, MLLT10, MMAB, MMP14, MMP15, MMP25, MNAT1, MND1, MOCS3, MORC2, MORN1, MPHOSPH9, MPND, MPV17L2, MPZL1, MRC2, MRI1, MRPL19, MRPL24, MRPL34, MRPL43, MRPL44, MRPL48, MRPL52, MRPL55, MRPS23, MRPS31, MRPS5, MSI2, MSL2, MTCH2, MTFP1, MTFR1, MTFR1L, MTG2, MTHFD1, MTHFR, MTO1, MTRFR, MTX3, MVD, MVK, MXI1, MYADM, MYB, MYH14, MYL9, MYLK, MYO1E, MYO3B, MYOZ1, MYOZ3, MZT2B, N4BP2L2, NAA15, NAA38, NAA40, NAB1, NAB2, NACC1, NACC2, NAGLU, NAPG, NAT9, NAV1, NBPF11, NCOA1, NCOA2, NCSTN, NDRG2, NDRG4, NDUFAF7, NDUFC1, NDUFS3, NDUFS5, NEIL1, NES, NET1, NEURL4, NFAT5, NFATC2IP, NFE2, NFE2L1, NFKB2, NFRKB, NGEF, NHERF1, NHSL1, NHSL3, NKAIN1, NLE1, NLN, NNAT, NOP2, NOS1AP, NPEPPS, NPM3, NPR2, NPRL2, NPTX1, NQO2, NR2F2, NR2F6, NR4A1, NRCAM, NRG1, NRIP3, NRP2, NRSN2, NSD1, NTF3, NTMT1, NTNG2, NUAK2, NUFIP1, NUMA1, NUP188, NYAP1, OCEL1, ODF2, OLFM1, OPA3, ORMDL2, OSBPL2, OSBPL3, OSBPL6, OSBPL7, OSBPL9, OTUB1, OVCA2, OXA1L, P2RX4, PAAF1, PABPC1, PABPN1, PACSIN2, PACSIN3, PAFAH1B3, PALLD, PAM, PAMR1, PANK1, PANK4, PAPLN, PAPSS2, PAQR7, PARP16, PATZ1, PAXX, PBXIP1, PCBP2, PCCA, PCCB, PCDH1, PCDH7, PCDHGA11, PCDHGB6, PCDHGB7, PCDHGC3, PCDHGC4, PDCD6, PDE6D, PDE7A, PDIA5, PDLIM1, PDLIM7, PDPR, PDS5B, PEDS1, PEF1, PELI1, PELO, PET100, PEX10, PEX11G, PEX14, PEX16, PEX19, PEX26, PFAS, PFKFB3, PGAP3, PGAP6, PGGT1B, PGM1, PHACTR1, PHC2, PHF12, PHF23, PHF3, PHF5A, PHGDH, PHKG2, PHLPP2, PHPT1, PHRF1, PHYHD1, PI4KA, PICK1, PIF1, PIGB, PIGL, PIH1D1, PIK3IP1, PIK3R1, PIK3R3, PIM1, PIP5KL1, PKDCC, PKMYT1, PKNOX2, PKP2, PKP4, PLA2G7, PLCB3, PLCD3, PLCG1, PLD3, PLEKHB1, PLEKHG4, PLEKHG4B, PLEKHG5, PLEKHH3, PLEKHM2, PLEKHO2, PLOD1, PLXNB1, PMEL, PMM2, PNKD, PNMA2, PNPLA6, PODXL, POGLUT1, POLDIP3, POLE2, POLE4, POLL, POLR2E, POLR2F, POLR2G, POLR2J2, POLR2K, POLR2L, POMGNT1, POU3F1, PPFIA3, PPIL4, PPM1F, PPM1L, PPM1N, PPP1R12C, PPP1R14B, PPP1R16A, PPP1R35, PPP1R3C, PPP1R9A, PPP2R2A, PPP2R3A, PPP4R1, PPWD1, PRADC1, PRC1, PRCC, PRDM10, PRDM4, PREX1, PRKACB, PRKAG1, PRKD3, PRKX, PRMT3, PRMT5, PRP4K, PRR13, PRR14, PRR19, PRR5L, PRR7, PRRC2B, PRRX2, PRX, PRXL2A, PRXL2B, PSD, PSEN1, PSMB2, PSMB5, PSMB7, PSMD14, PSMD2, PSMD6, PSMD9, PTEN, PTGS1, PTMA, PTP4A3, PTPDC1, PTPN13, PTPN18, PTPN9, PTPRJ, PUM1, PWP1, PXDN, PXN, PYCR3, PYGM, PYGO2, PYROXD2, R3HDM2, RAB11FIP2, RAB11FIP5, RAB1B, RAB2A, RAB2B, RAB31, RAB37, RAB5B, RAB6A, RABEP2, RABL6, RAD50, RAD51D, RAD54L, RALB, RALBP1, RANGAP1, RAP1GAP2, RAP2A, RAP2B, RAPGEF1, RARG, RARRES2, RASA2, RASA3, RASA4, RASGEF1A, RASIP1, RBCK1, RBM17, RBM19, RBM22, RBM23, RBM24, RBM45, RBMS1, RBP7, RBPJ, RBPMS2, RBX1, RC3H1, RCC1, RCC2, RCCD1, RCE1, RCN1, RCN2, RCOR1, RCOR2, RECQL4, RECQL5, REEP2, REPIN1, RER1, RETREG3, RETSAT, REXO1, RFC1, RFC3, RFFL, RFNG, RGL4, RGS12, RHBDD1, RHEBL1, RHOB, RHOF, RIC8B, RIMKLB, RIN1, RIPK1, RMND1, RND1, RNF14, RNF145, RNF152, RNF175, RNF185, RNF19A, RNF215, RNF216, RNF217, RNF220, RNF38, RNF40, RNF44, RNF8, ROBO3, ROR1, ROR2, RORA, RPAP1, RPF1, RPL10A, RPL13A, RPL17, RPL17-C18orf32, RPL22, RPL35, RPL36AL, RPL9, RPLP0, RPN1, RPN2, RPP25L, RPP30, RPS11, RPS21, RPS23, RPS26, RPS29, RPS6KA1, RPS8, RPTOR, RREB1, RRP15, RSL24D1, RSPO1, RTEL1, RTKN, RTN2, RTN3, RUFY1, RUFY3, RWDD1, RXRA, SAE1, SALL1, SALL2, SAMD13, SAP30BP, SAR1B, SARNP, SATB1, SAXO6, SC5D, SCAMP2, SCAND1, SCAPER, SCARA3, SCGB3A2, SCHIP1, SCNM1, SCOC, SCUBE2, SCYL1, SDE2, SDHA, SDK2, SEC14L2, SEC14L4, SEC24A, SEC24C, SEC24D, SEC61B, SECISBP2, SEL1L, SEMA3E, SEMA4C, SEMA5A, SEMA6B, SEMA6C, SEPSECS, SEPTIN11, SERHL2, SERP2, SERPINA5, SERPINB1, SERPINB6, SERPINB9, SERPINE2, SERPING1, SERPINH1, SERTAD1, SERTAD2, SERTAD3, SESN2, SESN3, SETBP1, SETD3, SETD6, SEZ6, SF1, SF3B3, SFR1, SFRP1, SFRP2, SFT2D3, SFXN2, SFXN5, SGSH, SGSM1, SGSM2, SGTB, SH2B1, SH3BGRL3, SH3GL1, SHC1, SHC2, SHISA4, SHISA5, SHISAL2B, SHKBP1, SIN3A, SIPA1L1, SIPA1L2, SIRAL2, SIRT1, SIRT4, SIVA1, SIX4, SKIDA1, SLAIN1, SLBP, SLC12A9, SLC16A5, SLC1A5, SLC22A17, SLC25A15, SLC26A11, SLC29A2, SLC2A4RG, SLC33A2, SLC35F1, SLC38A10, SLC38A12, SLC45A3, SLC45A4, SLC4A5, SLC50A1, SLC61A1, SLC67A1, SLC6A6, SLC6A9, SLC7A8, SLMAP, SMAD3, SMAD5, SMAGP, SMARCA4, SMARCB1, SMC5, SMG6, SMIM12, SMIM3, SMOC1, SMPD4, SMTN, SMUG1, SMYD5, SNAP47, SNF8, SNUPN, SNX33, SOHLH2, SORBS1, SOX1, SOX10, SOX11, SOX12, SOX13, SOX21, SOX5, SP3, SP5, SPART, SPC24, SPEN, SPINDOC, SPNS1, SPRED1, SPRTN, SPRY1, SPRYD3, SPTBN1, SPTLC2, SQSTM1, SRC, SRCAP, SREK1, SRP14, SRPK1, SRPK2, SRR, SRRT, SRSF5, SSBP4, SSX2IP, ST14, ST3GAL2, ST6GALNAC4, ST8SIA2, STAMBP, STAP2, STAT6, STC2, STK11, STK32C, STMN1, STMN3, STON1, STON2, STOX2, STRA6, STRBP, STRN4, STX10, STX6, STXBP2, SULF1, SUOX, SUPT16H, SUPV3L1, SWAP70, SYCE1L, SYNDIG1, SYTL1, TAC3, TACC1, TADA2A, TAF12, TAF1B, TAF6L, TAMALIN, TANK, TARBP2, TARS2, TBC1D10A, TBC1D10B, TBC1D19, TBC1D20, TBC1D22B, TBKBP1, TBL1XR1, TCF7L1, TCF7L2, TDRD3, TEAD3, TEF, TENM3, TERF1, TERF2IP, TET3, TFAP4, TFDP2, TGFB2, TGFBR1, TGIF1, TGOLN2, THAP7, THBS4, THOC6, THOC7, THY1, TIAM1, TIGD5, TIMM10, TIMMDC1, TJAP1, TLE3, TLK2, TLN1, TM2D2, TM9SF4, TMA7, TMBIM1, TMCC2, TMEM106C, TMEM115, TMEM120B, TMEM121B, TMEM129, TMEM132B, TMEM143, TMEM147, TMEM170A, TMEM179, TMEM185B, TMEM186, TMEM208, TMEM209, TMEM218, TMEM222, TMEM231, TMEM234, TMEM250, TMEM258, TMEM39A, TMEM53, TMEM74, TMEM80, TMEM81, TMEM88, TMEM92, TMEM9B, TMTC1, TMUB2, TMX2, TNFRSF10C, TNFRSF12A, TNFRSF19, TNFRSF25, TNK1, TNNI3, TNNT1, TNPO3, TNRC6C, TOB2, TOM1, TOMM5, TOP3B, TOR2A, TOX4, TP53I11, TP53I3, TPBG, TPCN1, TPD52L1, TPD52L2, TPGS1, TPRKB, TRAF2, TRAF6, TRAM1, TRIM2, TRIM23, TRIM36, TRIM41, TRIM45, TRIM46, TRIM52, TRIM71, TRIM8, TRIP10, TRIP6, TRMT1, TRMT61A, TROAP, TRPM3, TRPM4, TSC22D1, TSC22D4, TSNARE1, TSNAX, TSPAN14, TSPAN15, TSPAN18, TSPAN4, TSPAN9, TSPYL1, TSPYL4, TSR1, TSR3, TTC4, TTC9C, TTF1, TTF2, TTLL1, TTLL5, TTLL7, TUBA1A, TUBA1B, TUBA1C, TUBB6, TUBG1, TUBG2, TUFM, TULP1, TUT1, TWSG1, TXLNA, TYRO3, U2AF2, UBAC1, UBC, UBE2D2, UBE2G1, UBE2L6, UBE2Z, UBE3B, UBLCP1, UBTF, UBXN1, UBXN2A, UBXN6, UCP2, UGP2, ULK3, UNC45A, UNKL, UPK3BL1, UQCC4, URM1, USB1, USE1, USP2, USP54, USP7, VANGL2, VASP, VCAN, VDAC2, VEGFB, VMA22, VOPP1, VPS33B, VPS54, VRK1, VSIG10L, VWA8, VWF, WDFY1, WDFY2, WDFY3, WDPCP, WDR19, WDR33, WDR5, WDR54, WDR82, WDTC1, WEE1, WLS, WNT8A, WRNIP1, WSCD2, WWC1, WWC2, XRCC3, XTBD1, YAP1, YARS2, YBX2, YIF1A, YIPF2, YME1L1, YWHAZ, ZBTB1, ZBTB17, ZBTB18, ZBTB2, ZBTB25, ZBTB3, ZBTB37, ZBTB38, ZBTB39, ZBTB46, ZBTB7B, ZC3H18, ZC3H7B, ZC3HC1, ZDHHC14, ZDHHC5, ZFAT, ZFHX4, ZFP62, ZFP64, ZFTA, ZFTRAF1, ZFYVE21, ZGPAT, ZHX2, ZIC2, ZIC5, ZMYND8, ZNF114, ZNF135, ZNF2, ZNF205, ZNF212, ZNF219, ZNF239, ZNF274, ZNF277, ZNF282, ZNF318, ZNF319, ZNF32, ZNF329, ZNF358, ZNF362, ZNF385B, ZNF398, ZNF425, ZNF48, ZNF485, ZNF514, ZNF524, ZNF526, ZNF532, ZNF544, ZNF557, ZNF579, ZNF581, ZNF623, ZNF629, ZNF689, ZNF706, ZNF710, ZNF740, ZNF775, ZNF784, ZNF786, ZNF827, ZNF830, ZNG1F, ZNRF3, ZRANB1, ZSCAN18, ZSCAN20, ZSWIM4, ZYG11B
Column: 13059_2024_3365_MOESM2_ESM.xlsx-72hrs_E-P-IN-Gene

Genes (76): ACO1, ACOT1, ACOT2, ACOT4, AHDC1, ANXA3, APLP2, AXIN2, AZIN1, CCDC167, CECR2, CENPV, CEP112, CERS6, CMTR1, COG2, COL5A2, CORO1B, COX20, DGKH, DNAJA2, DNAJC12, DNAL1, DYDC2, EFR3A, EPB41L1, EXOC7, F11R, FBXL7, FHIP1A, FOXJ1, FUT8, GLI2, GNA12, GPT2, GULP1, H3-3A, HERC4, HNRNPU, IFI6, IL34, ITLN2, MAT1A, MCF2L2, MYO1E, NAV2, PABIR1, PDGFB, PIP5K1B, PLAC9, PNMA1, PPP1CA, PRXL2A, PTPRCAP, RALB, RNF175, RPS6KB2, SDK2, SFRP2, SH3D19, SIRT1, SLC30A5, SRD5A3, ST14, TIAM1, TLE3, TMEM121B, TMEM134, TMEM185B, TNFSF11, TRIM4, TSPAN14, TSTD1, USF1, ZNG1F, ZYG11B
Column: 13059_2024_3365_MOESM2_ESM.xlsx-MPRA_E-P-IN-Gene

Genes (63): ATF5, BCL6, BHLHE40, CTCF, DMRTA2, E2F3, ESRRA, ETV5, FLI1, FOSL1, FOXB1, FOXJ3, FOXP3, FOXP4, GFI1B, GLI1, GLI2, GLIS3, HNF4A, HOXA5, HSF1, IL6, IRF3, IRF4, IRX2, IRX3, JUN, KLF15, MEIS2, MEIS3, MXI1, NANOG, NKX2-2, NKX3-1, NKX3-2, NR2F2, PAX6, PITX1, PKNOX2, POU3F1, POU4F1, RARG, RELA, RELB, REST, RFX5, SCX, SOAT1, SOX1, SOX7, SP8, SRF, SRY, TCF4, TEAD1, TEAD4, TP73, TRIM28, TRIM63, ZEB1, ZIC1, ZIC2, ZIC5
Column: 13059_2024_3365_MOESM2_ESM.xlsx-MPRA_E-P-IN-TF; 13059_2024_3365_MOESM6_ESM.xlsx-Enhancer_Similarities-Unnamed_0; 13059_2024_3365_MOESM6_ESM.xlsx-Gene_Similarities-Unnamed_0; 13059_2024_3365_MOESM6_ESM.xlsx-Sample_Similarities-Unnamed_0; 13059_2024_3365_MOESM6_ESM.xlsx-TF_Similarities-Unnamed_0

Genes (476): A4GALT, AARS1, ABCA1, ACBD4, ACOT2, ACTB, ACTN1, ADAMTS8, ADAP1, ADAT1, ADAT3, ADH5, ADNP, ADSS1, AHDC1, AKAP5, ALG2, ALMS1, ANKRD36, ANKRD39, ANKRD9, ANKS6, ANP32A, AP1S1, AQR, ARB2A, ARHGAP39, ARHGAP42, ARID3B, ARL3, ARMC1, ARSB, ASB6, ASPSCR1, ASXL1, ATP5MC1, ATP6V1F, ATP9B, ATXN7L3, AXIN2, B3GALT1, B3GNT7, B3GNT9, BAG5, BBC3, BCL9L, BDNF, BIN1, BTAF1, C20orf96, CACNG7, CANX, CASP3, CASP8AP2, CCDC112, CCDC177, CCDC18, CCNG2, CCNI, CCT7, CD2BP2, CDC50A, CDH1, CDK5RAP3, CDKAL1, CEBPZ, CECR2, CEP55, CGAS, CHAF1A, CKB, CKS2, CLCN2, CLDN10, CLK3, CLP1, CLUH, CNIH2, CNOT10, COA4, COA8, COG4, COL26A1, COMTD1, CORO1B, COX19, COX8A, CPT1A, CRADD, CRB2, CRIPTO, CTBP2, CUEDC2, CWC22, CXCL3, CXCL5, CXXC5, CYB5D1, DCLK1, DCTN1, DCTN4, DCTPP1, DDT, DDTL, DDX19A, DDX19B, DDX23, DNAL1, DNTTIP2, DPCD, DPM1, DUS1L, E2F2, E2F4, ECE2, EDNRB, EFR3A, EIF3I, EIF4E, EIF4G1, ELAVL2, ELMO3, ENDOV, EPB41L1, EPHA2, EPHB4, EPS15, ERG28, ERI3, ESPL1, ETAA1, ETFA, ETFB, EXOC7, EXOSC6, EZR, FABP6, FAHD2B, FAM131A, FAM168A, FAM174B, FAR2, FASN, FAT3, FBP1, FBXL15, FBXL18, FBXL7, FBXO41, FES, FGFBP3, FGFR2, FGFR3, FHOD1, FIGNL2, FIS1, FKBP11, FKRP, FLNC, FLT1, FLT4, FLVCR2, FOXJ1, FSCN1, FURIN, FUT4, FZD7, GAL, GALNT12, GCLM, GJC3, GLDC, GNPTAB, GPATCH2L, GPC6, GPR153, GRID2, GRIP1, GRK6, GRWD1, GSTZ1, H3-3A, HCN4, HDAC1, HDDC3, HES1, HES3, HEXIM2, HK1, HNRNPH1, HOMEZ, HPS1, HTR7, ICMT, ID3, IER2, IER5, IGF2BP1, IL17RA, IL34, INF2, INO80B, IPO5, JAZF1, KARS1, KCNG1, KCTD1, KDM4C, KHDC1, KIF20B, KIF26A, KLC1, KLF12, KLF16, KMT2E, L3MBTL2, LCK, LETM1, LFNG, LIMK2, LMO7, LRFN4, LRIG1, LRRC14, LRRC17, LRRC2, MAML1, MAN2A2, MAP2K6, MARCHF5, MARVELD3, MATCAP1, MBP, MED19, MEPCE, METAP1, MGAT1, MNAT1, MOCS3, MRAP2, MRPL42, MRPL48, MRPS5, MRS2, MTF2, MTFR1, MTHFD1, MYCBP2, MYOZ3, NAA38, NAA40, NAB2, NACC1, NCOA2, NDUFAF7, NFAT5, NFKB2, NHSL3, NRSN2, NTMT1, NUCLEOLIN, NUDT4, NYAP1, P2RX4, PAAF1, PAM, PANK1, PAPLN, PAPSS2, PCCA, PDE6D, PDE7A, PDLIM1, PEDS1, PHAF1, PHC2, PHKG2, PIK3R1, PIP5K1B, PKNOX1, PLCD3, PLEKHB1, PLEKHG4, PLEKHG5, PLOD3, PNMA1, POLE4, POLL, POLR2J, POLR2K, POMT2, PPFIA3, PPP1R12C, PPP1R35, PPP1R9A, PRADC1, PRC1, PREX1, PRKD3, PRRC2B, PRXL2B, PSEN1, PSMD2, PSMD9, PTMA, PTP4A3, PTPDC1, PWP1, PXN, PYGM, RAB11FIP5, RAB12, RAB17, RAB1B, RAB6A, RANGAP1, RAP1GAP2, RAP2A, RAPGEF1, RARG, RASGRP2, RBCK1, RBM22, RBP1, RCCD1, RCE1, RCN2, RCOR1, RCOR2, RECQL4, REXO1, RHOF, RND1, RNF19A, RNF220, RORB, RPL4, RPP30, RPS6KB2, RPTOR, RRP15, RTKN, RTN4RL2, RUFY1, SAE1, SALL1, SAR1B, SCAPER, SCYL1, SEC24A, SEC61B, SECISBP2, SEL1L, SEL1L3, SEMA4C, SEMA6B, SERPINB1, SERPINB9, SERPING1, SERPINH1, SETD1B, SETD3, SF1, SF3B3, SFXN2, SH3GL1, SIPA1L1, SIRT1, SIVA1, SIX4, SLAIN1, SLC12A9, SLC16A12, SLC1A5, SLC33A2, SLC38A10, SLC43A1, SLC43A3, SLC61A1, SMAD3, SMIM20, SMIM3, SMUG1, SNAPC5, SNF8, SOCS2, SORBS1, SOX12, SOX21, SPRY1, SPRY4, SRPK2, SRRT, SRSF5, ST3GAL2, STAT6, STON2, STRN4, STX10, SUPV3L1, TANGO6, TBC1D10B, TECPR2, TERF1, TERF2IP, TIMM10, TJAP1, TLE3, TMED5, TMED8, TMEM121B, TMEM143, TMEM208, TMEM231, TMEM234, TMUB2, TMX2, TNFRSF25, TRAF2, TRAM1, TRIB3, TRIM4, TRIM56, TRIM71, TRIM8, TRIP6, TRMT1, TRMT61A, TRPM3, TRPM4, TSC22D4, TSHZ3, TSPAN15, TSPAN3, TTC9, TTLL5, TUBA1A, UBE2L6, UBE2Z, UBR5, UBTF, UCP2, UFSP1, UNC45A, VDAC2, VPS33B, VWA8, WDR54, WRAP73, WSCD1, XTBD1, YAP1, YWHAZ, ZBTB18, ZBTB38, ZBTB44, ZBTB46, ZC3H18, ZC3H7B, ZDHHC22, ZDHHC5, ZFP62, ZIC2, ZIC5, ZNF2, ZNF282, ZNF398, ZNF425, ZNF48, ZNF514, ZNF706, ZNF827, ZNG1F, ZNRF3, ZRANB1, ZWILCH
Column: 13059_2024_3365_MOESM3_ESM.xlsx-0hrs_GSEA-Gene_Symbol

Genes (465): A2ML1, ABCA1, ABHD2, ACAP1, ACBD4, ACSS3, ACTB, ACTN4, ADAM22, ADAMTS8, ADAP1, ADAT1, ADAT3, ADH5, ADSS1, ALG3, ALS2, ANKRD1, ANKRD36, ANKRD39, ANKRD9, ANXA3, APLP2, AQR, ARB2A, ARFRP1, ARHGAP42, ARL3, ARSB, ASXL1, ATAD1, ATP1A2, ATP2B1, ATP5MC1, ATP5PD, ATXN7L3, AXIN2, B3GALT1, B3GNT7, BABAM1, BAD, BBC3, BCL9L, BDH1, BDNF, BIN1, BTAF1, BTG2, C19orf73, C20orf96, CACNA2D2, CALCOCO2, CAMK2N2, CASP3, CCDC112, CCDC136, CCNI, CCT7, CD2BP2, CDK14, CDS1, CEBPZ, CECR2, CENPQ, CENPV, CHAF1A, CHRM3, CLCN2, CLDN1, CLDN10, CLDN12, CLP1, CLUH, CNOT10, COX19, COX7C, COX8A, CRADD, CTBP2, CTSC, CXXC5, CYB5D1, DBF4, DCLK1, DCTN4, DCTPP1, DDT, DDTL, DDX23, DGKH, DLGAP1, DNAJC4, DNTTIP2, DPM1, DSTYK, DUS1L, DUSP6, E2F2, ECE2, EDNRB, EIF4E, EIF4G1, EIF5A, ELAVL2, ELMO1, ELMOD3, ELOVL4, ENDOV, EP300, EPB41L1, EPHB4, ERI3, ESPN, ETNK2, EXOC7, EZR, FABP6, FAHD2B, FAM131A, FAM133B, FAM171B, FAM174B, FAR2, FASN, FAT1, FBLIM1, FBXL18, FBXO45, FBXO9, FES, FGF12, FGFBP3, FGFR2, FGFR3, FIZ1, FKBP2, FKRP, FLNB, FLNC, FLT1, FOXH1, FOXI3, FOXJ1, FOXL2, FSCN1, FURIN, FUT4, FZD7, GAB2, GABRP, GAL, GALNT4, GAN, GCLM, GIGYF1, GINS2, GJC3, GLDC, GLS, GNA14, GOLT1A, GPATCH11, GPC6, GPR137, GPR153, GPR87, GPS2, GRK6, GSE1, GTF2A1, GULP1, H3-3A, HDAC1, HDAC5, HDDC3, HEATR5B, HES1, HES3, HEXIM2, HNRNPH1, HOMEZ, HPS1, HRC, HROB, HTR7, IBTK, ICMT, ID3, IER2, IFIT5, IGF2BP1, IL17RA, IL34, IPO5, IRF2, ITSN2, JUND, KARS1, KCTD1, KCTD11, KCTD2, KDM4C, KIF20B, KIFC2, KLF16, KLKB1, KLLN, KMT2E, L3MBTL2, LAD1, LCK, LFNG, LIN7A, LRRC8B, MAML1, MAN2A2, MARCHF5, MARK2, MEPCE, METAP1, MFAP5, MGAT1, MMP16, MNAT1, MOCS3, MRAP2, MRPL42, MRPS5, MTHFD1, MYOZ3, NAA38, NAA40, NAB1, NAB2, NACC1, NARS2, NAV1, NCOA1, NDST1, NDUFAF7, NEURL4, NHSL3, NMB, NR2F6, NR5A2, NRROS, NRSN2, NSMCE4A, NTS, NUAK2, NUCKS1, NUDT22, NUDT4, NYAP1, OCEL1, ODF2L, PANK1, PAPSS2, PCCA, PDE4C, PDE6D, PDLIM1, PEDS1, PEG10, PEX1, PGGT1B, PHACTR1, PHKG2, PIF1, PKNOX1, PLCB3, PLCD3, PLEKHG5, PLEKHM2, PLEKHO2, POC1B, POP7, PPFIA3, PPP1R12C, PPP1R14B, PPP1R16A, PPP1R35, PPP1R3C, PPP1R9A, PRADC1, PRC1, PRKACB, PRKD3, PRRC2B, PRXL2A, PRXL2B, PSMD2, PTEN, PTMA, PTP4A3, PTPDC1, PWP1, PXN, PYGM, QPCT, RAB17, RAB38, RABGAP1L, RAP1GAP2, RAP2A, RAPGEF1, RARG, RASGRF2, RASGRP2, RBCK1, RBM22, RBM48, RBPMS2, RBX1, RCCD1, RCOR1, RCOR2, RETSAT, REXO1, RGS2, RHOF, RNF168, RNF220, RPL22, RPTOR, RRP15, RTN4RL2, SAE1, SALL1, SAR1B, SCYL1, SEL1L, SEMA4C, SEMA6B, SERPINB1, SERPINB9, SETD1B, SFXN2, SGCE, SH2D3A, SH3GL1, SIPA1L1, SIVA1, SIX4, SLAIN1, SLC12A9, SLC16A12, SLC1A5, SLC22A23, SLC25A40, SLC33A2, SLC38A10, SLC41A1, SLC43A1, SLC43A3, SLC45A4, SLC61A1, SLC7A5, SLMAP, SMARCA4, SMC5, SMIM20, SMIM3, SMYD2, SMYD5, SNF8, SOCS2, SORBS1, SOX12, SOX13, SPEN, SPIN1, SPINDOC, SPP1, SPR, SPRY2, SPRY4, SRPK2, SRRT, STAT6, STK17B, STON2, STRN4, STX10, TBC1D10B, TBC1D20, TCF7L1, TENM3, TERF2IP, TFRC, TGOLN2, TIMM10, TMCC2, TMEM143, TMEM167A, TMEM231, TMUB2, TNFRSF25, TNFRSF6B, TNNT2, TPBG, TRAF2, TRIB3, TRIM4, TRIM71, TRIM8, TRIP10, TRIP6, TRMT1, TRPM3, TRPM4, TRPT1, TSC22D4, TSHZ3, TSPAN14, TTC1, TTK, TTLL7, TUBA1A, TUBA1C, UBE2L6, UBE2Z, UBTF, UFSP1, UNC45A, USE1, USHBP1, VCAN, VEGFB, VPS33B, VWA8, WDR53, WDR73, WRAP73, XRCC4, XTBD1, YBX2, ZBTB17, ZBTB18, ZBTB38, ZBTB46, ZC3H18, ZDHHC5, ZFP62, ZFTRAF1, ZGPAT, ZIC2, ZMIZ1, ZNF2, ZNF281, ZNF398, ZNF425, ZNF48, ZNF514, ZNF524, ZNF577, ZNF579, ZNF581, ZNF613, ZNF649, ZNF784, ZNG1F, ZNRF3, ZRANB1, ZSCAN2
Column: 13059_2024_3365_MOESM3_ESM.xlsx-3hrs_GSEA-Gene_Symbol

Genes (474): A4GALT, AARS1, ABCA1, ACAP1, ACBD4, ACOT2, ACTB, ACTG2, ACTR1A, ADAMTS12, ADAMTS8, ADAP1, ADAT1, ADAT3, ADCY9, ADH5, ADSS1, AFP, AGAP5, AKAP5, AKT1, ALG3, ALMS1, AMOTL1, ANAPC16, ANKRD36, ANKRD39, ANKRD9, ANP32A, AP1S1, AQR, ARFRP1, ARHGAP42, ARHGDIB, ARID3B, ARL3, ASCC1, ASXL1, ATP5MC1, ATP5PD, ATP6V1C1, ATXN7L3, AXIN2, AZIN1, B3GALT1, B3GNT7, BABAM1, BAG5, BBC3, BCAR1, BCL9L, BDNF, BIN1, BLOC1S2, BLTP3B, BTAF1, BTG2, C12orf60, C20orf96, C3, CAMK2N2, CCDC112, CCDC18, CCNJL, CCT7, CD2BP2, CDH1, CDH3, CDKAL1, CEBPZ, CECR2, CENPV, CEP170B, CEP55, CFDP1, CGAS, CHAF1A, CHST6, CKAP4, CKB, CLCN2, CLDN10, CLK3, CLUH, CNOT10, CNOT11, COA4, COA8, COX19, COX8A, CRADD, CRIPTO, CTBP2, CTCF, CUEDC2, CWC22, CWF19L1, CXCL1, CXCL2, CXCL3, CXCL5, CXCL6, CXXC5, CYB5D1, CYP2U1, DCLK1, DCTN1, DCTN4, DCTPP1, DDIT4, DDT, DDTL, DDX19A, DDX19B, DGKH, DGUOK, DLGAP1, DNAJB12, DNAJC12, DNAJC6, DNAL1, DNTTIP2, DPCD, DPM1, DPPA2, DPPA4, DRAM1, E2F2, ECE2, EDNRB, EFR3A, EIF3E, EIF4E, EIF4G1, EIF5A, ELAVL2, ELMO1, ENY2, EP300, EPHA2, EPHB4, ESPN, ETAA1, EXOC7, FABP6, FAHD2B, FAM131A, FAM133B, FAM168A, FAM174B, FAR2, FAT3, FBLIM1, FBP1, FBXL15, FBXL18, FBXL7, FBXO41, FBXO9, FES, FGFBP3, FGFR2, FKBP2, FLNB, FLT1, FLT4, FOXH1, FOXO3, FSCN1, FURIN, FUT4, FZD7, GABRP, GAL, GCLM, GDPD5, GIGYF1, GJC3, GLDC, GNPTAB, GPC6, GPR87, GPRASP2, GPS2, GRB10, GRID2, GSTO1, GSTO2, GSTP1, H3-3A, HCN4, HDAC1, HDAC5, HDDC3, HES1, HES3, HEXIM2, HK1, HNRNPH1, HOMEZ, HPS1, HRC, HROB, HS3ST2, HS3ST5, HTR7, ICMT, ID3, IER2, IER5, IFIT5, IGF2BP1, IL17RA, IL34, INF2, IPO5, KARS1, KCTD1, KCTD11, KCTD2, KDM4C, KHDC1, KIF26A, KLC1, KLF12, KLF16, KLF5, KMT2E, L3MBTL2, LCK, LFNG, MAML1, MAP2K6, MAP3K2, MARCHF5, MBP, MCU, MEPCE, METAP1, MGAT1, MGAT4C, MNAT1, MOCS3, MRAP2, MRPL42, MRPL48, MRPS5, MTHFD1, MTO1, MYOF, MYOZ1, MYOZ3, NAA38, NAA40, NAB2, NACC1, NALF1, NDUFAF7, NEURL4, NFAT5, NFKB2, NHSL3, NOL3, NPIPB5, NRSN2, NSMCE4A, NUAK1, NUCLEOLIN, NUDCD1, NUDT4, NYAP1, P2RX4, PAAF1, PAM, PAPLN, PCCA, PDE6D, PDLIM1, PEDS1, PGGT1B, PIK3R1, PKNOX1, PLAU, PLCB3, PLCD3, PLEKHB1, PLEKHG4B, PLOD3, PNMA1, POLE4, POLL, POLR2K, POLR3B, POP7, PPFIA3, PPP1R12C, PPP1R14B, PPP1R16A, PPP1R35, PPP1R3C, PPP1R9A, PRC1, PRDM4, PREX1, PRKD3, PRRC2B, PRXL2B, PSEN1, PSMD2, PTMA, PTP4A3, PTPDC1, PWP1, PWWP2A, PXN, PYGM, QRSL1, RAB17, RAB6A, RANBP17, RAP1GAP2, RAP2A, RAPGEF1, RARG, RASA3, RASGRP2, RBCK1, RBM22, RBX1, RCCD1, RCOR1, RCOR2, REXO1, RHOF, RNF149, RNF19A, RNF220, RRP15, RTKN, RTN4IP1, RTN4RL2, S100PBP, SAE1, SALL1, SAR1B, SCYL1, SEL1L, SEMA4C, SEMA6B, SERPINB1, SERPINB9, SERPINE1, SERPINH1, SESN3, SETD1B, SFXN2, SGMS2, SH2D3A, SH3GL1, SIPA1L1, SIRT1, SIVA1, SIX4, SLAIN1, SLC12A9, SLC1A5, SLC22A23, SLC30A5, SLC33A2, SLC38A9, SLC43A1, SLC43A3, SLC4A5, SLC61A1, SLMAP, SMAD3, SMC5, SMIM20, SMIM3, SNF8, SOCS2, SORBS1, SOX12, SPEN, SPP1, SPRY4, SRPK2, SRRT, ST3GAL2, STAMBP, STAT6, STON2, STRA6, STX10, SUPV3L1, TANGO6, TBC1D10B, TBC1D20, TERF1, TERF2IP, TET3, TIMM10, TJAP1, TLE3, TMED5, TMEM143, TMEM170A, TMEM208, TMEM231, TMUB2, TNFRSF25, TRAF2, TRIB3, TRIM4, TRIM71, TRIM8, TRIP10, TRIP6, TRMT1, TRMT61A, TRPM3, TRPM4, TSC22D4, TSPAN15, TSPAN5, TTC1, TTC9, TUBA1A, TUBA1C, UBE2L6, UBE2Z, UBR5, UBTF, UCP2, UFSP1, UNC45A, USP54, USP7, VEGFB, VGF, VPS33B, VWA8, WBP11, WDR54, WLS, WRAP73, XTBD1, YARS1, YBX2, YWHAZ, ZBTB17, ZBTB18, ZBTB38, ZBTB44, ZBTB46, ZFP62, ZGPAT, ZIC2, ZIC5, ZNF2, ZNF282, ZNF398, ZNF425, ZNF48, ZNF514, ZNF577, ZNF613, ZNF644, ZNF649, ZNF706, ZNF786, ZNG1F, ZNRF3, ZRANB1
Column: 13059_2024_3365_MOESM3_ESM.xlsx-6hrs_GSEA-Gene_Symbol

Genes (481): A4GALT, AARS1, ABCA1, ACBD4, ACTB, ACTG2, ACTN1, ACTR1A, ADAMTS8, ADAT1, ADH5, ADNP, AFP, AHDC1, AKAP5, AKT1, ALMS1, ANAPC15, ANKRD1, ANKRD36, ANKRD39, ANKRD46, ANKRD9, ANKS6, ANP32A, AP1G1, AP1S1, APLP2, AQR, ARFRP1, ARHGAP42, ARID3B, ARL3, ARL8B, ASXL1, ATP2B1, ATP5MC1, ATP5PD, ATP6V1C1, ATXN1L, ATXN7L3, AXIN2, B3GALT1, B3GNT7, B4GALT4, BABAM1, BAG5, BBC3, BCL9L, BLOC1S2, BLTP3B, BMP7, CALN1, CAMK2N2, CAND1, CANX, CASP3, CASP8AP2, CCDC112, CCDC136, CCT7, CD2BP2, CDH1, CDH3, CDK14, CDK5RAP3, CDKAL1, CDR2L, CEBPB, CEBPZ, CECR2, CENPV, CEP170B, CEP55, CFAP95, CHAF1A, CKAP4, CKB, CLCN2, CLDN12, CLK3, CLUH, CNIH2, CNOT10, CNOT11, COA4, COA8, COG4, COL2A1, CORO1B, COX19, COX8A, CRIPTO, CTBP2, CUEDC2, CWC22, CWF19L1, CXCL1, CXCL3, CXCL5, CXCL6, CXXC5, CYB5A, CYB5D1, DAGLA, DCLK1, DCTN1, DCTN4, DCTPP1, DDIT4, DDT, DDTL, DDX19A, DDX19B, DDX23, DGUOK, DNAJB12, DNAL1, DNTTIP2, DPCD, DPM1, E2F2, E2F4, ECE2, EDNRB, EFR3A, EIF4E, EIF4G1, ELMO1, ELMO3, EP300, EPB41L1, EPHA2, EPHB4, ERI3, ETAA1, ETFB, EXOC7, FABP6, FAHD2B, FAM131A, FAM168A, FAM185A, FAR2, FAT3, FBLN1, FBP1, FBXL15, FBXL18, FBXO41, FBXO9, FES, FGFR2, FGFR3, FHOD1, FIGNL2, FIS1, FKBP11, FLNC, FLT1, FLT4, FOXJ1, FOXL2, FSCN1, FURIN, FZD7, GADD45G, GAL, GALNT12, GCLM, GIGYF1, GLDC, GNPTAB, GPC6, GPR27, GRID2, GRIP1, GRK6, GSTO1, GSTO2, GSTT1, H3-3A, HCN4, HDAC1, HDDC3, HES1, HES3, HEXIM2, HK1, HNRNPH1, HOMEZ, HPS1, HROB, HTR7, ICMT, ID3, IER5, IFIT5, IGF2BP1, IL17RA, INF2, INPPL1, IPO5, KARS1, KCNG1, KCTD1, KCTD2, KDM4C, KHDC1, KIF20B, KIF26A, KLC1, KLF12, KLF16, L3MBTL2, LAMTOR1, LCK, LFNG, LIMK2, LIN7B, LRIG1, LRRC2, LRRC8B, LRTOMT, LZTS2, MAML1, MAP2K6, MARCHF5, MARCKSL1, MARK2, MARVELD3, MATCAP1, MBP, MDN1, MEPCE, METAP1, MFAP5, MGAT1, MNAT1, MOCS3, MRAP2, MRPL43, MRPL48, MRPS5, MTF2, MTFR1, MTHFD1, MTO1, MYB, MYOF, MYOZ3, NAA38, NAA40, NALF1, NAT9, NCOA1, NCOA2, NDST1, NDUFAF7, NFKB2, NHERF1, NHSL3, NR2F6, NRCAM, NRSN2, NSMCE4A, NUAK1, NUMA1, NYAP1, OTUB1, P2RX4, PAAF1, PABIR1, PAM, PANK1, PAPLN, PAPSS2, PCCA, PDE6D, PDE7A, PDLIM1, PEDS1, PGGT1B, PHKG2, PHLPP2, PIK3R1, PKNOX1, PLCD3, PLEKHB1, PLEKHG4, PLEKHG4B, PLEKHG5, PLOD3, PNMA1, POLL, POLR2K, POP7, PPFIA3, PPP1R12C, PPP1R35, PPP1R9A, PRADC1, PRC1, PRDM4, PREX1, PRKD3, PRRC2B, PRXL2B, PSEN1, PSMD2, PSMD9, PTAR1, PTMA, PTP4A3, PTPDC1, PWP1, PXN, PYGM, QPCT, QRSL1, RAB11FIP5, RAB12, RAB17, RAB6A, RANBP17, RAP1GAP2, RAP2A, RAPGEF1, RARG, RASGRP2, RBM22, RBX1, RCCD1, RCOR1, RCOR2, REXO1, RHOF, RIMKLB, RNF19A, RNF220, RPL22, RPL4, RPP30, RPS6KB2, RRP15, RTKN, RTN4IP1, RTN4RL2, S100PBP, SAE1, SALL1, SAR1B, SCYL1, SEC24A, SEL1L, SEMA4C, SEMA6B, SERPINB9, SERPINE1, SF1, SF3B3, SFR1, SFXN2, SFXN3, SFXN5, SH3GL1, SIPA1L1, SIRT1, SIVA1, SIX4, SLAIN1, SLC12A9, SLC16A5, SLC1A5, SLC22A23, SLC33A2, SLC38A12, SLC43A1, SLC43A3, SLC4A5, SLC61A1, SLMAP, SMAD3, SMARCA4, SMC5, SMIM20, SMIM3, SMUG1, SMYD2, SMYD5, SNAPC5, SNF8, SORBS1, SOX12, SOX21, SPAG1, SPEN, SPIN1, SPOCD1, SPP1, SPR, SPRY4, SRCAP, SRPK2, SRRT, ST3GAL2, STAMBP, STON2, STRA6, SUPV3L1, TANGO6, TBC1D10B, TERF1, TERF2IP, TET3, TIMM10, TJAP1, TMEM143, TMEM208, TMEM231, TMEM88, TMUB2, TNFRSF25, TRAF2, TRAM1, TRIB3, TRIM4, TRIM41, TRIM56, TRIM71, TRIM8, TRIP6, TRMT61A, TRPM3, TRPM4, TSC22D4, TSHZ3, TSPAN15, TTC9, TTK, TUBA1A, TUBA1C, UBE2L6, UBE2Z, UBR5, UBTF, UCP2, UFSP1, UNC45A, USE1, VGF, VPS33B, VWA8, WDR54, WRAP73, XTBD1, YARS1, YWHAZ, ZBTB18, ZBTB38, ZBTB44, ZBTB46, ZC3H18, ZFP62, ZGPAT, ZIC2, ZIC5, ZNF282, ZNF398, ZNF425, ZNF48, ZNF514, ZNF577, ZNF613, ZNF649, ZNF786, ZNF827, ZNG1F, ZNRF3, ZRANB1, ZWILCH
Column: 13059_2024_3365_MOESM3_ESM.xlsx-12hrs_GSEA-Gene_Symbol

Paper: PMC11323586 (part 4 of 5)
